Paper: PMC9221675
Source: Rummagene, which extracts columns of genes from supplementary tables. Genes are given as human symbols even where the study used another organism, and not in the table's order.

Column: children-09-00861.nxml--Formulation
Caption: the two-component mills, suggesting that it was considered a suspension with high dispersion stability (**Table 3**)  Delta transmission, delta backscattering, and PSI of various samplesF1F2F3F4F5F6F7F8
Genes (6): F3, F8, F2, ATP5PF, F7, F5
